Paper: PMC13528794
Gene lists read by software from the paper's tables and supplementary files (Rummagene). Names were converted to human gene symbols, whatever the organism studied; row order is not kept.

Column: v1.xml-Table_2-Gene
Genes (9): FAAP20, HLA-DOB, LTBP1, NT5E, PIP4P2, RAB38, RDH5, RGS12, RNF212
